Gene lists read by software from the paper's tables and supplementary files (Rummagene). Names were converted to human gene symbols, whatever the organism studied; row order is not kept.

Genes (20): BNIP3, HSPA5, MAP1LC3B, RB1CC1, ST13, SAR1A, FOXO1, CCL2, EEF2K, PTEN, KLHL24, BAG3, VAMP3, PEA15, CX3CL1, RPS6KB1, RAB11A, EEF2, CTSB, HSPB8
Column: 12916_2023_2889_MOESM1_ESM.xlsx-Table_S1_Primer_sequences-Table_S1_Primer_sequences_used_for_qRT-PCR
Caption: were measured using NanoDrop-2000 spectrophotometer (NanoDrop Technologies). RNA samples with a 260/280 ratio between **1**  Additional file 1: Table S1. Primer sequences. Table S2. Clinical characteristics of PAD patients and controls in the qRT-PCR analysis. Table S3. GO enrichment analysis of 20 differentially expressed autophagy-related genes. Table S4. KEGG pathway enrichment analysis of 20 differentially expressed autophagy-related genes

Paper: PMC10193747
